Source: Rummagene, which extracts columns of genes from supplementary tables. Genes are given as human symbols even where the study used another organism, and not in the table's order.

Genes (5): BAG6, C6orf47, CLIC1, PRB3, GPANK1
Column: 12934_2020_1485_MOESM1_ESM.docx-1-Deletion_units
Caption: the LL3 genome. The detailed information on the deleted regions is summarized in Tables S**1**  Additional file 1. Additional figures and tables

Paper: PMC7720510
